Gene lists read by software from the paper's tables and supplementary files (Rummagene). Names were converted to human gene symbols, whatever the organism studied; row order is not kept.

Genes (14): ACTR8, ALG1, CCNE1, CDH17, EPHA7, FOXO4, FUT8, GANAB, GNAQ, MGAT5B, NF2, PDGFRB, SALL4, TRIM24
Column: 701_2021_Article_5062.nxml--ID
Caption: with a total number of mutations ranging from 41 to 49, whereas VS1 harbored **2**  Mutated genes identified through exome sequencing. All mutations reported are predicted as functional exonic mutations according to Annovar [37]VS1*NF2EPHA7FOXO4GNAQPDGFRBCCNE1CDH17SALL4TRIM24VN-MPNST1*FUT8GANABMGAT5BALG1VN-MPNST2ACTR8

Paper: PMC8854236
